Source: Rummagene, which extracts columns of genes from supplementary tables. Genes are given as human symbols even where the study used another organism, and not in the table's order.

Genes (7): MECOM, EPHB3, SST, NAALADL2, CLDN1, LPP, MASP1
Column: 1471-2407-9-237.nxml--Gene_contained_in_clones

Paper: PMC2716371
